Paper: PMC12205003
Source: Rummagene, which extracts columns of genes from supplementary tables. Genes are given as human symbols even where the study used another organism, and not in the table's order.

Column: AME2-8-1056.nxml-TABLE_1-Gene
Genes (6): CAT GAPDH IL6 MMP9 SOD1 SOD2

Column: AME2-8-1056.nxml-TABLE_2-Target
Genes (20): CCL2 CCND1 CXCL8 EP300 ESR1 IL6 JUN MAPK1 MAPK3 MDM2 MMP2 MYC NFE2L2 NFKBIA PPARA PPARG PTGS2 SMAD3 STAT3 TNF

Column: AME2-8-1056.nxml-TABLE_3-Target
Genes (8): CXCL8 IL6 JUN MYC PPARG PTGS2 STAT3 TNF
